Source: Rummagene, which extracts columns of genes from supplementary tables. Genes are given as human symbols even where the study used another organism, and not in the table's order.

Genes (102): ACHE, ADH1A, ADH1C, ALOX12, ALOX15, AR, BCHE, C5AR1, CA1, CA2, CA4, CDC25A, CDC25B, CDC7, CES1, CHRM2, CHRM3, CNR1, CNR2, CTSB, CTSK, CTSL, CYP11B1, CYP11B2, CYP17A1, CYP19A1, CYP24A1, CYP26A1, CYP26B1, CYP51A1, EPHX1, EPHX2, ESR1, ESR2, ESRRG, F2R, FLT1, G6PD, GLI1, GLI2, GRM2, GRM4, GRM5, HMGCR, HRH2, HSD11B1, HSD17B1, HTR2A, HTR2B, HTR2C, HTR6, KDR, KIF11, LIPE, MAP3K14, MGLL, MMP1, MMP13, MMP2, MMP8, MMP9, MTNR1B, NOS1, NOS3, NPC1L1, NPY5R, NR1H3, NR1H4, NR1I3, ODC1, P2RX7, PABPC1, PDE4B, PDE7A, PGR, PIM1, PLK1, PRKCA, PTGES, PTGS1, PTGS2, RARA, RARB, RARG, RGS4, RORA, RORC, RXRA, RXRB, RXRG, SHBG, SHH, SLC6A2, SREBF2, TBXAS1, TRPA1, TRPM8, TSPO, TYMS, TYR, UGT2B7, VCP
Column: JCMM-28-e70158-s001.docx-0-Unnamed_5

Genes (25): ALOX15, C5AR1, F2R, HSP90AA1, HSP90AB1, IL1B, MMP1, MMP2, MMP7, MMP8, MMP9, NCOA1, NCOA2, NCOA3, NCOR1, NOS3, NR1H4, PTGES, PTGS1, PTGS2, RXRA, SRC, SREBF1, TIMP1, TIMP2
Column: JCMM-28-e70158-s001.docx-1-Gene_name

Paper: PMC11615512
